Gene lists read by software from the paper's tables and supplementary files (Rummagene). Names were converted to human gene symbols, whatever the organism studied; row order is not kept.

Genes (21): SELL TIMD4 PLAGL1 DIDO1 TXNL4B PEA15 DDX19A OAS1 PCDHB16 SDK1 PCNP CFAP418 PTPRK AKAP11 BTBD1 LOX CLEC3B CPED1 PGA5 CR2 SYNE1
Column: main.nxml--Gene_symbol
Caption: were significantly differentially expressed in the comparison between RFH juvenile and WT juvenile animals (**Table 3**)  Differentially expressed genes in RFH juvenile versus WT juvenile valvular interstitial cellsC8orf37CR2TXNL4BBTBD1C7orf58DDX19AAKAP11DIDO1PTPRKPGA5SDK1C6orf98PCDHB16SELLPEA15OAS1TIMD4CLEC3BPCNPLOXPLAGL1

Paper: PMC4163136
